Source: Rummagene, which extracts columns of genes from supplementary tables. Genes are given as human symbols even where the study used another organism, and not in the table's order.

Genes (775): FARP1 ISCA2 GLYAT ARMC1 ATP5F1C STOML2 SLC25A11 IQGAP1 AP3D1 RDH13 PKD2 SARDH TMEM11 SELENOF COX20 LRRFIP2 BPNT1 C3 KGD4 CDH16 ERP44 PNPT1 RPS4X CLTA TJP1 ACOT13 SLIRP COA3 ARPC5 SLC25A3 AFG3L2 OGDH EIF3L FAHD1 UQCC5 EPHX2 SRSF3 TMOD3 PDZK1 NDUFA10 DMTN L2HGDH CD5L ANXA2 RAB7A MRPS2 COX5B SUOX MTG1 AGPS CLYBL YBX1 MYO7B MYO19 MRPS17 CLTC HAGH HAO2 TRAK1 ADCK1 AGK ACADL FAM120A MSRB2 SELENOM UQCRQ PALM2AKAP2 MRPL38 IVNS1ABP ITIH4 PNKD ACADM ANKFY1 MSRA NDUFA9 SUCLG2 RARS2 GSR SFXN1 FKBP8 GLRX5 RAB8A MPDZ ABCB8 EZR CPT1A OXCT1 NDUFS8 FH ACAD9 NDUFA6 EEF1A1 TMLHE NIPSNAP1 NT5C3A APCS MRPL57 SMARCA4 GRN CRYZ NT5C2 IBA57 VAPB LYPLAL1 ATRX EEF2 MRPL17 NDUFB8 MRPS15 EPB41 MRPL54 MRPS34 EPB41L1 GSN SCYL2 CMBL STX5 CDA NDUFA7 CS CA5B MICOS13 ACAD10 MPC2 MRPL40 TRUB2 OXSM MRPL52 RAB11B ANK3 MRPS30 MRPL22 YME1L1 U2AF1 HSD17B4 NDUFA2 GFM1 DMXL1 BOLA1 MYO1B SDHA MRPS9 KYAT3 GLYR1 UQCRH CYB5A DLG1 HSD17B8 SCP2 GRPEL1 MYO5B ATPAF1 PDZK1IP1 MRPL19 MTHFD1 COBLL1 ACAD8 HNRNPK PYROXD2 BCKDHA RAB11FIP3 JCHAIN MRPL58 NUBPL MAVS AP3M1 CAPZB RPS8 EHHADH MTERF4 GCN1 MRPL47 HNRNPC GNB2 AMACR MTHFD1L TRABD TUBA4A FAHD2A NDUFA8 UQCRC2 GOT2 MRPL9 HIBADH NDUFV2 LONP2 MRPL23 ACTR2 IDH1 MRPL11 UQCR10 APOA1 RHOT1 AP3B1 APOOL NDUFB5 CTSA TST RAB1A CALM1 GTPBP10 LASP1 COX17 ATP5MF PLEKHG3 BCKDHB ACOT9 MTCH1 MRPS14 TUFM PDK3 CORO1C THBS1 ATP5F1E MRPS35 GCDH RAB18 BCAT2 SUGCT HADHB RAC1 SLC25A21 ABCD3 NDUFS3 ECI2 MGST3 VCP YARS2 TJP2 AKR7A2 MRPS16 ARPC1A KRT8 ACOX3 RPS20 ADHFE1 SLC7A9 SLC25A4 DLST ACOT2 LARS2 PRDX1 MRPL46 AKR1A1 MTFR1L SLC25A35 ATP2A2 TOMM22 TUBA1B EIF3D PICALM CAT TNS1 RMDN3 ACAT1 SPG7 IDH3A COBL UQCRC1 SLC35A3 MRPL18 ATAD1 ATP5PO SPTAN1 ACAA2 SLC25A1 RPL7 PCCB ACTL6A ATP1B1 ALKBH7 IVD MRPL30 HSPA9 PRODH NUCKS1 MRPL27 MYO1D BDH1 AHCYL2 MPC1 TFAM SLC25A5 HSPA5 AADAT SQOR GTPBP3 SDC4 SEC61B HADH PCBP1 CORO1B ARPC2 LIN7C ITPRID2 TIMM44 CYFIP2 TGM2 HSP90B1 ATP5IF1 HK1 ACYP2 LRP2 RAB5C OMA1 PAICS TRAK2 PIGR SRSF1 MALSU1 MDH2 WDR91 AASS CTSB CALD1 ACSM1 CDC42 ALB AK4 CAPZA2 COL1A1 CAPZA1 CSRP2 PTCD1 COL4A2 GAPDH DBT PTGES2 ETFB DNAJA3 MRPS6 MYO1C LLGL2 NDUFB4 MRPS31 OAT BPHL ALDH9A1 RDX NDUFS2 APOH PARK7 MYL6 NFU1 ABAT HNRNPA2B1 STK38 SIRT4 TXNDC5 ADD3 RPN1 ABLIM1 GPHN LACTB ETHE1 UQCRB CHCHD1 HKDC1 AHCYL1 EIF2AK3 NDUFA13 MMAA ALDH4A1 DHTKD1 CHCHD6 TRAP1 CPT2 MCCC1 MRPL21 PHB1 ACP6 MICU1 PDIA4 MRPS21 PTCD3 ACOT8 COQ10B RAB21 ATP5PF EPB41L3 GOT1 MYO6 ERAL1 SELENBP1 ETFDH RAPGEF3 NDUFB11 VDAC3 MICOS10 ALDH2 SLC4A4 HSPA8 HSPD1 ALDH6A1 CLPB UMOD HP SLC25A12 EPB41L5 METTL26 HAX1 MRPS25 ERLIN2 FLII MRPS26 AHSG VDAC2 HSD17B10 IDH3G CROT OCIAD1 MRM3 MTPAP NFS1 DNAJC11 IAH1 LAD1 PDIA3 GFER CFB PIPOX MTCH2 NUMB MTIF3 ACO2 RALB LONP1 CMPK2 MRPS5 SMAP1 ARPC4 SVIL VDAC1 DECR2 HINT2 SELENOH LDHD PYURF ARPC3 TPI1 C1QBP MRPL14 CISD1 FETUB ASS1 SOD2 GPX4 FBLN2 LANCL1 MRPS33 NDUFAF4 NUDT19 PAPSS2 MRPS22 CISD3 NDUFV1 STRN OSBPL8 RAP1B ACADS ARPC5L TIMMDC1 MRPL20 NDUFS4 GPX3 MRPL10 ETFA ACAD11 RBM39 BNIP3 TIMM50 ACSM3 LMO7 ACOT4 AMBP GLUD1 MYH9 MRPL15 ACTG1 CLPX UGGT1 GSTZ1 ACSF2 PLXDC2 DDX3X MARS2 ACTR3 NHERF2 EIF5B VPS13D PPA2 SLC25A10 MRPL42 NIPSNAP2 MPP1 LRG1 MRPS12 NDUFB1 TIMM9 MRPL13 LIMA1 COX5A RB1CC1 RHOT2 NDUFC2 TF MRPL4 BDH2 MRPL24 NHERF1 PPP1CB SUB1 ISCU GADD45GIP1 ACADVL IMMT HPX PPOX HSDL2 MRPL32 SLC34A1 NDUFV3 FHL2 COX6B1 WDR77 PELO OPA1 MPV17L NDUFA12 DUT ACSS3 NARS2 PMPCB RHOA OXA1L SLPI BOLA2 DLAT MRPL49 RPUSD4 GFM2 BOLA3 EIF3B MRPS10 EIF3C REEP5 ALDH3A2 ATP5F1A ACTC1 CFL1 FDXR PALS1 ARPC1B MRPL34 SCIN PDHA1 GLG1 COL4A1 TUBB4B MCCC2 EIF3G EIF3H LETM1 GRAMD1B CFP MRPS27 CTNND1 OPLAH MRPL1 MDH1 SLC27A2 HSPE1 PDHB LRRC1 DHRS4 TMEM177 CNN3 MRPL12 DBN1 AMT SLC25A13 SLC3A1 MRPL37 MYO5A CLINT1 GATD3 LRPPRC ARG2 SLC35A4 MRPS18C MRPS18A PRDX5 HDLBP PHB2 NDUFAF7 NSUN4 S100A9 COXFA4 COX6C VWA8 SPTBN1 MTX1 MYH14 ADRM1 MRPL3 MRPS23 C2CD2L ABHD16A MT-CO2 MRPL35 ATP5PD SELENOK TOMM70 NDUFS6 SUCLG1 GPX1 PCCA ALDOB FLNB KLHDC7A TXN SAMM50 RAP1A PDIA6 GNPAT VAPA ECI1 H1-0 DAP3 TEFM FECH ECHDC2 NUDT7 HADHA HDAC6 CHCHD3 ACSL1 MLYCD HMGCL SERPINC1 MPST GLYCTK COQ8A SDHB MRPL43 AURKAIP1 TMEM126A MRPL53 PRKRA VIL1 GLOD4 NDRG1 CAST H2BC9 MTG2 CYCS LYRM4 SHMT2 MLEC JAK1 DDX28 ALAS1 NDUFB3 TFRC PRAG1 MRPL16 MRPL51 RAB5B MT-ATP8 ACOT12 PPM1B DECR1 FLNA PEX6 AUH ATP1A1 PRDX3 COX4I1 HNRNPU MRPL48 DSTN NDUFS1 H1-4 IARS2 ATP5PB ISCA1 CORO2B TFB1M IDH2 ADD1 PDHX MRPS7 MTX2 MRPS24 ORM1 ECHS1 COX7A2 SFXN3 PIN1 RPUSD3 RPL38 MRPL55 PZP DAB2 HCCS LDHB AKAP1 EIF3I MRPL33 SLC25A23 ACSS1 ACOX1 MRPL39 MRPL2 MRPL44 ATP5ME MMUT ARMC10 COX6A1 TTR ADO DHRS1 NLRX1 MRPL50 DLD ACBD5 CP NDUFS5 GPD2 GATM RAB14 APOO IDH3B TIMM29 GAS2 METTL15 PDP2 MYL12B LRRFIP1 KRAS SUCLA2 MRPS11 ACADSB SLC30A9 ACOX2 ODR4 POLDIP2 MIEF1 EIF3A MRPL45 MRPS18B MRPL28 GSTP1 CARD19 ATP5F1B DGLUCY NNT TARDBP CTTN MRM2 UQCRFS1 MEP1A MRPS28 AK2 MTIF2 PNPO GCAT CMAS AIFM1 EIF4B NGRN CHDH GRHPR MRPL41 MYH10
Column: mmc2.xlsx-Fig_2_S2_3-Kidney_mL62_CoIP_LFQ-Gene_names_primary; mmc3.xlsx-Fig_2_S_3-M_m_Kidney_mL62_CoIP-Gene_names_primary

Genes (494): IDH3B CMPK2 KHDRBS1 ATP5PF RPL35A ACADL ARMC1 DDX28 RRAD NDUFS6 RPL31 GYS1 COX6B1 APOO FSTL3 SLC25A13 MRPL42 ACTG1 RPL8 RAB1A RPS28 ACSL1 RPL24 MRPS11 SLC25A46 BNIP3 MRPL58 MTCH2 ANXA2 ETHE1 NDUFS1 VDAC2 GADD45GIP1 ABLIM1 EEF1A1 UQCRC1 NUCLEOLIN CKAP5 H1-2 DUT LDHD SUCLG1 OGDHL MRPL18 CAVIN1 MRPS6 CAST NACA TUBB4B ALDH18A1 MRPL33 DLAT ATP2A2 MRPL55 MRPL19 GOLGA3 NDUFAF7 MRPL47 MRPS30 SLC25A5 GATD3 S100A10 MICOS13 PDHX NDUFA13 HSPE1 MTHFD2L CMC1 EIF3B GPX4 FXR1 WBP11 MRPL32 NDUFA6 RPL7 KANK3 CISD3 H1-5 EEF1A2 MTX2 COX20 SLC25A3 GNAS MRPS27 PLG CSRP3 COX5A ATP5MK GAPDH MATR3 ACO2 ATP5F1B MRPL3 DLD MCCC1 MRPL21 MYO18A MYOM2 POLRMT PPP1R12A SUCLG2 FAHD2A CALD1 NPM1 PARK7 MRPS15 COXFA4 SUCLA2 MRPS17 HNRNPK FHOD3 ERAL1 MICOS10 IBA57 PPP1CB AK2 RPL7A ACSS1 H1-0 LONP1 ATP5ME MLIP OXA1L MICU1 MRPL40 EIF3C MRPS34 TMEM177 MRPL20 GRPEL1 ATP5F1D STOML2 TJP1 MRPL12 TRAK1 IMMT ATP5PB DAG1 COX7A1 ABCF1 CLASP1 HSPB1 HMGN5 RARS2 COX6A2 VWA8 BAG3 MDH2 NDUFV3 UQCRC2 MRM3 MRPS16 HNRNPC MRPL43 SLAIN2 MTHFD1L OPA1 PPA2 MRPL37 RPS6 MARS2 H1-3 MAVS MALSU1 FH SORBS1 NFS1 MTIF2 NNT MT-ATP8 MRPL15 MRPS12 BDH1 ACOT13 SPEG FGA SRRM2 MRPL4 MFF MRPL23 PDIA3 MRPL46 CKMT2 MRPS33 BCKDHA CTTN AIFM1 ETFA MRPL9 COQ10A RPS21 NDUFB1 CAVIN2 HPX SELENOH ISCA2 MRPS23 MTG1 FAM185A SDHA NIPSNAP2 HCCS HMGCL MTFP1 DNAJC11 SEC61B SIRT5 CASQ2 NPPA H2AJ ALB SLIRP HADHA RPS23 PDLIM5 PMPCB MTHFD2 COX14 PHB1 HADHB OTUD4 PTMA ACOT2 UQCRQ RPL35 FAHD1 HSD17B10 RPS20 MRPL54 MRPL57 GFER NDUFB4 SUB1 TRMU GOT2 MRPL24 MRPS18B DDX3X PDHA1 NDRG2 PRRC2C MRPS7 TJP2 CS MRPL44 OXCT1 SERBP1 HP1BP3 RPS11 MRPL41 PRDX5 PNKD ACAT1 ETFB NDUFA8 ISCU ATP5IF1 DAP3 MAP1A RPL19 RPL13 GLUD1 CPT1B MRPS28 MRPL52 MTFR1L CAVIN4 TMOD3 RBFA MYOZ2 MYBPC3 MRPS22 RBM10 PPP1R12B ALDH4A1 NDUFB11 MRPL38 ACADS SLC25A4 NRAP APOOL KGD4 MRPS9 FLNA JPH2 G3BP2 SMIM20 COX7B MPC1 MAP7D1 CLASP2 MTCH1 HSD17B8 RPL38 COX5B PTCD1 DES BTF3 NDUFA10 MRPL11 H2BC9 EIF3H LDB3 PAPLN MRPL35 AURKAIP1 CHCHD3 PHB2 ATP5PO HMGA1 AHSG PTCD3 HSPA9 SPTBN1 COX6C MRPL30 HAGH MRPL27 HADH HK1 ATAD1 SRSF3 ACADVL MRPL1 MTX1 BIN2 MIEF1 AHNAK CYC1 UQCRB NDUFA2 EPB41L2 ANK2 SAMM50 MRPS18A PERM1 RPL10 ETFDH CHCHD6 FAM162A SLC25A11 MRPS26 MRPS2 ECHS1 TIMM9 MRPL2 HNRNPU RPS8 RPL32 HSPA8 AFG3L2 RBP4 PDHB MRPL50 AKAP1 MRPL16 RPUSD4 RPS13 MGP ATP5MF LMO7 RAB11FIP5 IDH3A CYCS PRDX3 COQ8A EFEMP1 BOLA1 DHX30 GTPBP10 ACTC1 IDH2 RPL23A ECHDC3 MRPL53 VIM HSPA5 TMEM126A MRPL14 MCCC2 PALM2AKAP2 CMC2 ATP5F1E SDHB PPP1R12C GFM1 MLYCD LMOD2 COX4I1 RPS14 MRPS21 EIF3A KNG1 TMPO DBT TNNT2 TNNI3 CHCHD1 C4B ATXN2 MRPL28 BOLA2 NEBL EIF4B GATAD2B C1QB TUFM NDUFA7 MRPL51 NGRN SORBS2 OGDH HSDL2 MRPS5 HSPD1 HTATSF1 PUSL1 RPL26 UQCR10 NDUFS5 NEXN ACYP2 UQCC5 RPL18A RPL27A NPPB ECI1 MRPL48 HMGB1 MRPL34 ATP5F1A PRUNE2 MRPL13 PZP OCIAD1 BCKDHB UQCRFS1 NUDT2 ADHFE1 ALDH6A1 AZGP1 NDUFA9 MAP1B GSTO1 TRABD MRPS31 C3 NDUFB6 UQCRH ACAA2 LRPPRC NDUFB5 SLPI HK2 SLC35A4 RPL29 H1-4 NDUFC2 NSUN4 COX7A2 RAB5B SLC25A12 HRC MRPS14 PRDX1 ATP5PD MRPL45 TF ALAS1 MRPL22 MAP4 OAT MTX3 VDAC1 ENDOG VDAC3 ACADM MRPL39 ATP5F1C MRPL49 MRPL10 H1-1 IDH3G MAPT RPL27 PPP1R3A CMAS NDUFA12 KIF5B COA3 RAB5C MRPL17 TIMM29 MSRB2
Column: mmc2.xlsx-Fig_4B-Mterf4_KO_mL62-FLAG_CoIP-Gene_names_primary; mmc3.xlsx-Fig4B-M_m_Mterf4_mL62-FLAG_CoIP-Gene_names_primary

Genes (76): MRPL46 MRPL55 MRPS14 MRPL42 MRPL27 MRPS5 MRPL1 MRPL35 MRPS27 MRPL3 MRPS30 MRPS18A MRPL33 MRPL23 MRPL17 MRPL21 MRPL41 MRPL15 MRPS33 MRPS15 MRPL32 MRPL22 MRPL54 MRPS23 MRPS21 MRPS31 MRPL40 MRPS34 MRPL4 MRPL28 MRPL47 PTCD3 MRPL38 DAP3 MRPS6 MRPL52 MRPL34 MRPS18B MRPL2 MRPL18 MRPL45 MRPS12 MRPS26 MRPL48 MRPL57 MRPL30 MRPL39 MRPL43 MRPL10 CHCHD1 MRPL13 MRPL49 MRPL37 MRPL19 MRPL24 MRPL11 MRPS17 MRPL16 MRPS16 MRPS9 MRPL58 MRPS7 MRPL44 MRPL12 MRPL14 AURKAIP1 MRPL53 MIEF1 MRPS22 GADD45GIP1 MRPS11 MRPS2 MRPL9 MRPL51 MRPL20 MRPL50
Column: mmc2.xlsx-Fig_4B-Mterf4_KO_mL62-FLAG_CoIP-New_ribosome_nomenclature; mmc3.xlsx-Fig4B-M_m_Mterf4_mL62-FLAG_CoIP-New_ribosome_nomenclature

Genes (444): ATP5ME EPB41 MRPS33 ATP5PD RPS5 MRPL22 GRWD1 MRPS9 RPL18A SARS2 RPL30 MCAT TUFM RBM10 MRPL54 GLUD1 SRSF1 CCT7 RPL23 RPL28 TAB1 SRSF9 HNRNPK MAP1B PURB MRPL17 EPB41L2 SRSF10 PDHA1 NIFK SFXN1 MRPS26 HSD17B10 ATP5F1E MRPL15 NDUFB4 MRPL32 RPL34 RPS6 FARP1 MRPS16 BASP1 CCT5 ATP5PO MTIF3 ATP5F1A RPL12 TCOF1 MRPL45 AK2 LONP1 NOA1 FAU SPTAN1 DLAT RPL35A C8orf33 RPS18 FAM120A NDUFAF2 ADAMTS1 RPS25 DLST MRPL21 SRPK1 HSPA8 MRPL55 EBNA1BP2 OGDH IRS4 PGAM5 RPSA MT-ATP8 TOMM70 SNRPA MALSU1 RACK1 RAE1 MRPS34 RPS9 PA2G4 NDUFS3 MRPL40 TIMM13 ATP5MF-PTCD1 PABPN1 NIPSNAP1 CCDC124 MRPL44 RPS11 PRKCSH DDX5 RPS27A UQCRB IGF2BP2 CCDC137 SPTBN1 MTHFD1L HNRNPR MRPL43 COX5B RPS13 HAX1 ATP5PF ATP5F1B MRPL14 MRPL13 MTRFR UQCRH SUPT16H H1-2 TIMM10 MRPS5 MRPL47 TRUB2 NAP1L1 EEF1D RPL13A MTDH RPS15A HSPA1A PTCD3 COX5A MRPL24 RPL26L1 MRPL16 RCC1L MRPL34 DHX9 POLRMT MRPS22 MARCKS TOP1MT SRRM1 RPL7 SUB1 SNRPD1 RPS3 NOLC1 TRMT10C YBX1 MTHFD2 RPS12 CHLSN PABPC1 MRM1 MRPS18B MRPL52 RPUSD4 ILF2 CIRBP H3-7 HSPE1 PRMT5 SLC25A3 UQCRC2 BRIX1 RPL37 RBMX STK38L YWHAE EEF1A1 PHB2 HPSE ATP5PB ABLIM1 STAU1 RPL36 CAMSAP3 HNRNPM RPL36A CCDC86 SRSF2 YTHDC2 YBX3 TBC1D10B TSR1 RPS8 MRPS28 MRPS35 CHCHD3 RTTN CALM1 CMC1 RPL24 DAP3 MRPL2 COX6A1 RPLP0 RPS26 MRPL53 HSPA5 TOP2A AIFM1 MRPL58 CDC5L MARK3 RPS19 ATP5F1C RPL10 PIP5K1A DLD DDX28 C1QBP MRPL48 PDHX NDUFS5 MRPL20 PUSL1 RPL39 UQCRC1 HNRNPA3 MRPS17 MRPS10 RPS17 CCT2 HNRNPA1 TFB1M MRPL35 MRPS18A RPL27 MRPL10 HNRNPA0 SRP9 ROCK1 OXA1L UBA52 DHX30 H2AC6 CAVIN1 MRPS6 H2BC11 MRPL30 RPS3A HNRNPC ERH MIEF1 LRP6 RPL18 HNRNPUL1 ATP5MG HADHB RPL4 CLPB SRSF6 MRM3 MRPL37 VDAC2 TIMM50 HNRNPAB RPS29 SRSF3 EPB41L3 MRPS31 SRP14 PABPC4 OAT TFAM RSL1D1 RPL23A IGF2BP3 COX6B1 SERBP1 STOML2 MRPS24 MRPL42 RPS21 RPL38 DNAJC9 EEF2 HNRNPD DDX21 ATP5F1D COX6C MRPL46 UQCRFS1 PDHB H2BC12L MRPL19 NME4 MRPL28 MRPL51 RPL11 FAM162A MRPL18 MRPS23 CANX SSBP1 SNRPB SLC25A6 ERAL1 NOP2 MRPS7 HSPA6 NDUFS1 RPS2 TOP1 RPS27 MRPL33 RPS16 RPL27A LARP1 RPL37A NUCLEOLIN RPLP1 MRPL27 ILF3 HSPD1 WDR77 RPL6 SYNCRIP RPL31 DNAJA3 MRPS12 MRPS15 RPL17 MYL6 SDHB RPL19 RPL22 TUBB FLNA SLIRP TRIM28 PURA RPLP2 RPL21 H1-10 MRPL9 VIM AURKAIP1 EPB41L5 HP1BP3 RPL29 H1-4 DNAJC19 LETM1 RPS15 METTL17 MTERF3 HNRNPU LLPH RBBP4 APOBEC3C GRSF1 MRPS25 ATP5IF1 MRPL12 EIF4B MRPL11 GRPEL1 MTPAP RPS14 RPL32 UPF3B H1-3 MRPS21 RPL5 PNPT1 HSPA9 MRPL50 NGRN HNRNPA2B1 G3BP1 RPL35 IGF2BP1 NDUFA5 ZC3HAV1 NPM1 SND1 RPS28 KIF11 GTPBP10 LIN28B VDAC1 RPS23 RPL10A ACTG1 H1-0 RPL13 MRPS11 RPL8 SHMT2 RPL14 PHB1 PGRMC1 MRPS30 MRPL41 MRPL23 COX4I1 RPL15 RPL3 GADD45GIP1 KGD4 TEFM DBT RASIP1 RPL7A UBTF SPATA13 HMGB1 NDUFA13 LRRC59 RPS4X FECH MRPL4 MRPL1 CKAP4 EEF1G RPS20 MRPL57 EEF1B2 RPS10 CHCHD1 HNRNPL MRPL39 CCT8 NNT ATP1A1 PRDX4 MRPL38 ATAD3A LRPPRC CCDC88C MRPS27 SLC25A5 SDHA MRPS2 SNRPD2 YARS2 MRPL49 ACOT9 MRPS18C RPS7 RPL26 RPUSD3 MRPS14 H2BC21 RPS24 IMMT HADHA MYH9 RRBP1 MRPL3
Column: mmc2.xlsx-Fig_S4A_-_GTPBP10-FLAG_CoIP_HEK-Gene_names_primary; mmc3.xlsx-Fig_S4A-GTPBP10-FLAG_CoIP_quant-Gene_names_primary

Genes (1248): RAB21 RCC2 SLC9A1 SHB PMPCA BCLAF1 COX6B1 TOR1A GALNT2 RPL7 YIF1B SEL1L MRPS12 MRPL34 COMTD1 SDF2 SNW1 ATP6AP2 REEP4 SERPINH1 STX18 CYBA LARS2 CARMIL1 DMD FLVCR1 TIMMDC1 PTDSS2 MAP4K4 ZDHHC5 FAF2 AHCYL1 RHBDD3 ERLIN2 IMMT CBARP TRUB2 PDIA4 RAB2B TFAM GPRIN1 MCCC1 LPGAT1 COX20 LARP1 EIF4G1 RUVBL1 EIF2AK3 APOL2 RFTN1 H1-4 NUP210 GRAMD1A CAV1 HADHB LEMD2 UFL1 SLC25A13 RPS28 LONP1 RPL10 RPS2 PUS1 SLC12A2 RPS24 HACD2 KRAS CCDC88A SELENOF SCAF1 PDS5A DIP2C MICU1 COX16 PALM2AKAP2 EIF4G2 ATXN2L ZNF512 ACIN1 MDH2 ZC3HAV1 TACC3 MACO1 CERS2 VEZT MRPL42 DDX5 VARS2 LMNB2 GNPAT LPCAT2 AIFM1 FAM162A MRPL16 RPS16 GAB1 MARVELD1 RUVBL2 HINT2 VWA8 PCLAF ATPAF1 GANAB CHPF2 SHROOM3 MOSPD2 GTPBP3 TRMU DNAJC1 CTNNB1 NEO1 CHCHD1 MRPL43 TDRKH AASS ATF6 PPP1CA RIF1 MIA3 BCKDHA GALNT7 PNPLA8 NIPSNAP1 METTL17 KGD4 PYCR2 MRPL51 PRR11 MTERF2 CCNB1 HSDL2 RPL26L1 ARL6IP6 GPD2 PDIA3 MRPL9 SARM1 PCNX3 MRPL30 YME1L1 SEC61B RHOA RPL34 ABCD3 DDX17 TMEM131 MRPL23 MRPL24 RPS6 GCAT NTPCR RPL37A HMGA2 MRPL3 TRABD DIP2B C1orf198 AARS2 HAX1 MRPL53 USP33 PIK3C2A MRPL4 MIPEP NXPH4 MRPS25 NDUFA8 VMP1 GSR RPS27 TTK DNAJA1 SGCB PBXIP1 MALSU1 PIK3R2 NUMA1 H2BC11 ATP5MF-PTCD1 PUSL1 KLC2 RPS23 ARMC1 RPUSD3 RPL14 MRPS18B ISCA1 PKMYT1 HMOX2 TCOF1 PPP1R10 SLTM EPB41L3 RAB5B TOMM5 RPS20 BORCS6 PLPP6 HSPA8 PRRC2A PTCD3 TRMT1 CTNNA1 ARHGAP22 FAM8A1 BTF3 TMCO1 RPL12 AGPAT1 CKAP2 CSNK1E RPL7A SPECC1 SEC61A1 PRDX4 PLD3 ESYT1 RPL4 ITPR3 FRS2 SRRM2 ATP5ME KIDINS220 RALY RANBP2 STX5 PTPRK ATAD3B RPL29 CISD1 KCNQ5 ATAD3A MRPL44 SLC25A12 DTNA EPB41L4A PAM16 GFM1 DLAT ACOT8 NF1 MTCH2 TIMM50 GLUD1 SPIN1 SLC25A5 GNA11 PRDX3 LRCH4 MRPL57 INSR CKAP5 MGAT2 LIMA1 VDAC2 ATP6AP1 HNRNPUL1 DNASE2 PPIF PDIA6 TFB2M TMEM41B NDUFA10 NSUN4 MRPS15 RAB1A EID2 LNPK SLC7A2 TFRC MRPS24 SELENOK P4HB MRPL50 ATP5IF1 SCP2 HSPA1A SLC20A2 ALDH18A1 H1-2 PRKCSH TAB2 ETFB EIF4B ANKLE2 IVD TUBB4B FECH DERL2 RELL1 RPN2 SAFB KHDRBS1 SNAP23 UTRN POLDIP2 GFER DGUOK PGRMC1 ABHD16A GNAS ARID1A RHOG MRPL55 SCAF8 PLOD1 OCIAD1 NDUFS6 VCP EGFL7 ILF3 MRPL21 CLCC1 XPR1 THRAP3 CLASP1 FARP1 JPH1 SARS2 NDUFS8 EIF4A1 H1-3 PTPN1 UGGT1 TMX2 USP6NL SUPV3L1 RPL19 CLGN CLCN7 MRPL2 SAMM50 RPS8 MTNAP1 RAB11FIP1 PPHLN1 TBC1D10B SH3PXD2A MRPL14 NOC3L NDUFB6 SLC4A2 SCO2 MFF BCKDK NDUFAF4 NDUFAF3 RFX5 SYBU INF2 RHOT2 UBXN4 ATP5PO SCYL2 TRPM7 STK11IP WARS2 FAM120A BLTP2 TOMM22 CHCHD6 AHNAK DNTTIP2 SFPQ DCD FIP1L1 MYH9 FTSJ3 TOMM70 MRPS18C DCAKD PPOX ACAT1 APOOL FBL CHERP SLC25A28 BAK1 CDCA8 LBR CTNND1 DARS2 YIF1A MRPL19 PTRH2 TUFM DUT ACBD5 SLC25A11 UQCRFS1 ALDH5A1 CXADR WFS1 HNRNPR MRPL46 TMEM177 CHCHD2 DDX21 TARS2 ATG9A IBA57 HYCC1 SON RPL36A GTPBP10 NONO RRP12 EFNB2 GOLIM4 OCLN RAB12 CD320 NSA2 FBXL4 INCENP RPL11 RAB8A CYB5R1 FUNDC2 CNNM3 MTFR1 HLA-B COA6 NUDT19 TRIQK ACTG1 LRIG1 GRAMD4 SFXN1 SDF4 ALG1 PDHX MRPL12 BSG DHX30 CLPB MTCH1 SLMAP FKBP11 DHRS13 CALU FTSJ1 JAK1 MRPL22 STX7 PMPCB REEP2 MRPS10 MYO1C TMEM14C LMNA COQ8A MXRA7 PRKDC FARP2 ACOT9 SELENOH RAB7A CEP170 PSIP1 MIEF1 MRPS22 PRORP ZNF638 SSR4 MRPL47 C1QBP H1-10 MRPL37 GNA13 STT3B RPL18 NDUFS2 FNDC3B TRAM2 TRMT10C RRBP1 ACAA2 SCAF11 NUP98 STOML2 LRRC1 CNPY3 BCL2L11 TARDBP GMCL1 RDH13 SUN2 HCCS NDUFB4 RAP1B MRPL20 ALDH1B1 TIMM9 PDE3B RALA SPTBN1 ETFA CCDC28A RPN1 GLA PDE12 NOMO1 DBT ATXN2 DHRS7B HMGA1 RRP1B COX6C NDUFB10 SLIRP PDLIM5 CKAP4 MRPS27 LETM1 ATP5F1C HARS2 MICU2 TAOK2 SUCO MTDH FBN2 RAB5IF TNRC6B YLPM1 POM121 ESYT2 RBBP6 TEX264 TIMM23 GOLM1 SEC63 SDHB RAB13 REEP5 CDH2 GNAI2 ELAC2 SYVN1 NOP2 DNAJA3 NSDHL BRIX1 ITPRID2 TNIK EFNB1 LMAN1 ERMP1 LRRC59 UBAC2 GUSB BAG6 UBIAD1 PITRM1 SLC39A6 RPL28 ACOT1 MARVELD2 EEF1A1 FAM241A EEF1D CHCHD3 RPL39 JPT2 NUP35 ERBIN HACL2 RAB18 COX5B SLC25A1 PIEZO1 TECR ERP44 MRPS34 MTERF4 UBE2M ATP2A2 PREPL RPL13A TIMM44 KHSRP OXA1L RPL18A FAM171A1 TIMM17B RAB5A ARL6IP5 NDUFAF5 MAP3K7 ABI2 ARFGAP1 MRPL10 MRPS9 XRN2 RAB39A MRPS11 TMEM209 ETFDH CCDC47 RPS13 MAGED2 HNRNPK MRPL1 NHSL3 KIFC1 RPL23 FMC1 HNRNPU MTPAP BAIAP2 CNPY4 HNRNPA3 RAB1B RPUSD4 PIN1 ABLIM1 MTIF2 SUCLG1 PARS2 CELSR2 PEX16 MRPL17 SLC30A1 ALDH4A1 LTBP1 NIPSNAP2 MRPS7 NDUFA3 MTG1 FKBP8 HP1BP3 PLOD2 ISCU MRPL32 SUMF1 KCNB2 SLC27A4 AURKAIP1 ADD1 CLINT1 ATP13A1 PI4KA C2CD2L FUBP3 SMPD4 KTN1 CNN3 ITCH NDC1 NDUFAF2 APC RAB6A MRPL33 MTO1 CS HNRNPAB LYRM7 PIMREG DPY19L1 ALDH3A2 COA3 HNRNPA0 DAAM1 CALR U2SURP RBM8A RTF2 AKAP12 DST OSBPL11 MMAB FAHD2A TUBB SEC61G FAM171A2 RBM14 MRPL48 MTFR1L SUN1 IDH3A TOMM6 CLASP2 FAM3A HNRNPM RAVER1 TJP2 GNB2 TIMM21 MRPL11 DYNC1LI1 ROMO1 SLC25A46 PEX1 NOA1 FZD3 SPCS2 STIM1 MARK3 NDUFA13 RAF1 RAC1 CCDC8 SCAMP3 PROSER2 MTX1 RAB5C NUCKS1 AK2 MAVS PYCR1 SMIM20 DLST PHB2 CISD3 USP30 SELENOS MRM2 ARHGAP39 AGK NUBPL NFS1 RPL8 MATR3 GLDC DNAJC11 CLDN12 RPS3A RBMX ACADM PRAF2 RPL32 CNOT2 PNPLA6 TXNDC5 GAPDH RCN2 PKN3 TMEM214 SRPRA SNAP29 NOP53 NDUFS5 MICOS13 ADAM17 TIMM29 IDH3B GRPEL2 PKP4 SLC7A5 MCL1 CCDC51 PDCD5 RPL38 MRPL18 ZFR SMIM13 MPZL1 DEK ATL2 CCT3 PCM1 ATP2B1 NOLC1 ACSF3 HSD17B10 MRPL58 TPX2 RPL27 SRSF3 ZDHHC18 CLN6 ALDH2 NFU1 TRIM28 EMD CDC42BPA MRPS16 RAB4A PPDPF ARVCF COLGALT1 COX6A1 MDFIC ITPR2 CTSC BASP1 MRPS30 FDXR WDR6 TRIP12 C6orf47 PKP2 METTL15 HNRNPC UQCRC2 KPNA2 SEC22B FARS2 AFG3L2 POLG HIGD1A ITGB1 DDRGK1 EPB41L2 AFDN DIDO1 ADO RSAD1 ARMC10 MGA PC ABHD12 VDAC3 FNDC3A SIPA1L3 EXD2 MAP4 TNRC6A MRPL13 PDHB STRN AUP1 NOP56 ALAS1 PI4K2A RAB14 GRAMD2B TXNDC12 RPL17 EXOSC10 DHRS4 GUF1 GTPBP4 HNRNPH3 DNAJB12 TANC1 ATP5PB PDHA1 SLC30A9 ATAD1 PEX14 SLITRK5 NCLN ATP1A1 MRPS14 IGF2R ATP5F1A ZC3H13 TMEM9 IARS2 NUP133 EFCAB14 CENPF SHMT2 COQ8B POM121C NDUFA7 HLA-A MRPS35 SPART NUDT21 CELSR1 PACSIN3 TRAP1 RAP1A TAMM41 DERL1 GRPEL1 KRT2 MRPS31 GOLM2 SSBP1 SRPRB FAM241B PTPN2 PROSER3 NUP93 MCCC2 PISD RPL31 HNRNPUL2 FASTKD5 LRFN1 PGAM5 VANGL1 RPL35 NOS1AP TACO1 ATP5F1D LMF2 TJP1 NOP58 GPX1 SLC25A6 SLC1A5 HNRNPL EPRS1 SPTLC1 CMPK1 PEX6 DIABLO CDC42EP1 HYOU1 ITPR1 MBOAT7 CCDC86 RARS2 CMC1 ALDH7A1 PREB ZDHHC20 SLC25A3 HADHA RPS9 NDUFS3 EPB41 SDE2 RPL13 GATAD2A CPOX CLPTM1 PDK3 HNRNPH1 DSG2 DLD DOCK7 GJA1 VIM DNAJC19 GLS AK4 ADIPOR1 NDUFA2 NME4 MRPS26 TMEM201 TMEM109 PRRC2C DVL1 BAIAP2L1 RCN1 AGPS CMC2 SPRYD4 ATP5MK SLC25A22 CGREF1 CBX8 RBFA P4HA1 VAMP3 RPL26 ADAM10 OGDH SDHA MTHFD2 PCBP1 ZNF326 MRPL45 MRPL38 COL4A1 DAZAP1 UQCRH MPRIP COX4I1 DNAJC14 PAK4 ABCB7 GNB1 UQCRC1 GNS SUGP2 PNPT1 TMEM230 MTFR2 MRPS28 BCR MRPL28 DDX3X NCOA5 YBX1 RPL27A HNRNPD GCN1 SCFD1 ATP5F1E MRPL41 TRA2B PGRMC2 EIF3A RPL24 GRSF1 ILDR2 MCAT SUB1 BCOR FASTKD2 MRPL52 TWNK ACAA1 TOR1AIP2 RPS11 AKAP1 USP20 HSD17B4 MRPL54 SLAIN1 MDC1 TRMT61B NUP214 MRPS6 PKD2 SPRY1 CLPP MRPL49 NUP107 PHACTR4 RPS19BP1 SLAIN2 MAP7D1 SLC33A1 RAB11B STX8 SLC39A7 MRPS18A LARP4 MRPL40 NDUFS1 DMAC2 LSR ARHGAP12 CSRP2 NUCB1 MRPL15 TOR1AIP1 SSR3 SERBP1 PLEKHA7 PSEN1 GTPBP6 PEX13 MKI67 CCDC88C ROBO1 RPS10 RAI1 RPS14 MGME1 NDUFA9 ERBB2 JUP UBAP2L EFR3B MACF1 SLC38A10 NOTCH2 GLIPR2 ENAH SLC16A1 MARCKS HMGB1 RAB8B CNPY2 ERLEC1 ACO2 TMUB1 ATP5F1B BAX IGF2BP1 TUBA1B CENPV HSP90B1 NGRN AGPAT2 CALD1 TMTC3 SAFB2 FOXRED1 MORF4L2 LOXL1 TOMM40 TMEM126A FAR1 HNRNPA2B1 FZD6 RAB2A USE1 EMC4 SFSWAP SELENOO SFXN4 PIP5K1A HLA-C CDC42SE2 ALG2 RPL23A MRPL39 AMFR MRPS23 TMX1 PHB1 SUCLA2 MARCKSL1 NFXL1 ALDH6A1 KIF23 LMNB1 TAOK1 STK38 NDUFA6 LNPEP COX5A HNRNPDL CDKAL1 MT-ATP8 SUMF2 RAN RPL3 CTSD HSPA9 TBL2 RCC1L DAP3 STIM2 HSPE1 RAB35 TMPO LRPPRC LEMD3 TMEM131L CDK5RAP1 RPS29 IRS4 MFN2 RNF5 ECHS1 MINK1 GADD45GIP1 KIAA1671 NT5DC2 YTHDC1 SF3B1 HYCC2 MRPS33 ERLIN1 VAPB OSBPL8 NSUN2 MRM3 HSPA5 CCDC9B ERAL1 MRM1 EZR AAAS CAMLG HSPD1 CHTOP CLPX POLRMT UQCRB MRPS5 VAMP4 RSL1D1 PTPN13 TIMM17A DDX28 NUP153 CANX SGPP1 OTUD4 MTHFD1L HDHD5 CHAF1B PPP1R12A SLC25A19 RPS4X OAT STX17 MRPL27 TTYH3 SLC35A4 ACSL3 VAMP8 SLC6A15 PCDH7 ARHGAP21 CDK12 MRPS2 VAPA NRAS STRIP1 GATAD2B CNP BBC3 SRSF1 FMN2 RPL21 SMIM8 NDUFS7 RMDN3 OMA1 RABL3 RPS15A TRAM1 MRPS17 PAICS BRD2 GNAI3 AHCTF1 MARVELD3 MYBBP1A RPL6 HNRNPA1 OPA1 SCRIB MRPL35 MRPS21 USP19 ABCB10 OS9 GPHN SLC4A7 PARD3 TIMM10 MSH6 YRDC NHERF2 MIA2 PNKD CDKN2A HOXA5 VDAC1 OSBPL10 MLEC MAP7 TAF4 YARS2 RBM3 NELFE RAB34 CNNM1 GPATCH4 C1orf21 ECI2 PPA2 CTTN NUMB
Column: mmc2.xlsx-Fig_5D_-_PUSL1-FLAG_CoIP_HEK-Gene_names_primary; mmc3.xlsx-Fig_5D_-_PUSL1-FLAG_CoIP_quanti-Gene_names_primary

Genes (831): MALSU1 PDSS2 PRDX6 PDK1 ATP5MK PDHB SLC25A21 SLC25A10 MRPL3 L2HGDH ALDH4A1 ATP5MF TRMT61B COX15 BNIP3 MDH2 RDH13 ABAT DHX30 GTPBP3 TMEM126B IDH2 MRPL23 MTHFD1 CHCHD7 PTPMT1 FH DUT AIFM1 MRPL21 MRPS16 MRPL46 HSDL1 OPA3 CYB5B HEBP1 PTRH2 CHDH MRPL38 DTYMK MRPS18C GLS AURKAIP1 ELAC2 TOMM40 PRDX4 TIMM23 MECR TXNDC12 MTRF1L SLC16A1 MTHFS METTL17 DGLUCY UNG SLC25A15 ENDOG MFN2 TRNT1 GTPBP10 TIMMDC1 MRPS23 OPA1 ATIC ATXN2 NDUFA6 GPI ATP5F1A RIDA NDUFA9 MIX23 CISD3 CARS2 BID POLG MRPL22 POLDIP2 HIBCH PGAM5 NDUFB6 DNAJC30 DIABLO MARS2 MRPL19 VDAC2 MT-CO2 RARS1 ATP5PB COA6 TIMM8B MRPS5 LYPLAL1 NUDT19 ATP5F1D FECH MRPS11 COQ6 ATAD3A FLAD1 ACADM SPRYD4 MRPL24 MTX2 NDUFS5 DNM1L MRPL2 COX8A GFER PUSL1 BCKDHA TIMM8A MRPL13 HTRA2 DMAC2 LYRM7 OCIAD2 PDP1 UQCRB FOXRED1 MGARP MAOA CPOX PPTC7 MRPL18 CLYBL NDUFV2 MICU2 MOCS1 DNAJC11 SPG7 ABHD11 TRAP1 TOMM6 PRDX2 SLC25A1 ABCF2 CCDC51 MRPS34 NDUFAF2 SND1 OXSM ECH1 OXA1L FDXR PLGRKT COX5A HSD17B8 MCUB GLOD4 MAIP1 CAT PLPBP FKBP8 DCAKD SUCLG2 CS SLC25A20 TARS2 ALKBH1 RMDN3 MRPL28 SSBP1 STOM RHOT1 NDUFAF7 COMTD1 SNAP29 LACTB2 XPNPEP3 ALDH1B1 CHCHD1 RBFA TFB2M LARS2 YBEY RPUSD3 NDUFB7 IARS2 PPIF LDHB HARS2 TRMU BPHL STARD7 ATAD1 ETHE1 IDE OXCT1 SDHB HSPA9 NDUFV1 UQCRH ATP5PO BLTP2 MRPL57 ACADVL ECHDC1 TOMM70 MRPL9 ETFB TIMCC MRPS27 HSDL2 MGME1 NDUFA12 SIRT5 DARS2 NLRX1 CYCS FKBP10 HSCB ATP5PF NDUFB5 C15orf61 MTFR1 COX5B PTRH1 MRPS18A NDUFAF1 MRPS28 COX6C MYG1 GUF1 MRPL35 RAB5IF ECSIT ATP5F1E PDHX ACSF3 ATP5F1B KYAT3 FAM185A MCUR1 BCKDK PET117 ARMC10 LYRM4 DCXR TUFM P4HB ACAA2 MRPL50 LYRM2 ARG2 PCBD2 BCL2L1 UQCRC2 ISCU COX6A1 QTRT1 PAM16 COA4 CHCHD3 C8orf82 NDUFB11 AARS2 NIPSNAP2 MTHFD2 MRPL49 GPD2 SAMM50 PCCA LAP3 NUDT9 COQ7 MRPL20 COQ3 CLPB NDUFV3 ATAD3B UQCC1 COX18 VWA8 COQ5 RTN4IP1 MPC1 NLN LONP1 ETFA FMC1 ACAA1 RAB35 PNPO STOML2 DHRSX METTL8 TDRKH GCDH MTERF1 TOMM22 EHHADH HADHA MRPL11 MUL1 PDK3 GRPEL2 SLIRP BCKDHB CPS1 SDHAF4 COX19 FASTKD5 COA5 MRPL41 TMLHE TPI1 NDUFA5 ABCB7 NFS1 SQOR NDUFA7 SLC25A12 SFXN4 BAK1 TYSND1 PMPCA CLPX NDUFAF3 MLYCD UQCRFS1 GPX4 SPTLC2 HIBADH TRIAP1 UQCRC1 MRPL51 NDUFAB1 TIMM9 GATB TOMM5 NCEH1 C1QBP ECI2 PAICS SUCLA2 SURF1 GOT2 SCP2 CROT TXNRD1 FARS2 GLDC NDUFA3 MRPL15 PDF MRPS24 GLRX5 NDUFS6 APOOL GSTZ1 DUS2 APOO SCCPDH MTRES1 ARL2 NSUN4 MTERF3 GAPDH ALDH1L2 FASTKD4 OAT COMT NDUFS8 DLST HDHD3 MRPL17 SMDT1 ALKBH7 ABCB6 AUH PRDX3 LETM1 HK1 MRPS30 SHMT2 HK2 OSGEPL1 SLC25A6 NIF3L1 IDH1 DDX28 MPST DNAJA3 FDX2 ETFDH PTGR3 MRPS26 GHITM SDHAF3 DNAJC19 ACLY AK4 MCCC1 STX17 MPC2 MICOS13 AGPAT5 MRPL52 TXNRD2 TFB1M NDUFS7 MRPL1 MICOS10 LYRM1 NDUFB8 MRPS10 GNG5 MRRF ATP5ME PISD MRPL55 CYC1 SDHA MIMS1 CHCHD4 HSD17B4 TMEM126A TRMT1 NDUFB2 PITRM1 BCS1L BAX LAMC1 HDHD5 CRAT MT-ATP8 ACAD10 SUCLG1 SLC25A25 NIPSNAP3A PYCR2 CHCHD5 SOD2 TMEM65 TAMM41 MRPS7 PTGES2 MRPL39 NDUFC2 HAGH MRPS35 COX4I1 LONP2 CPT2 NDUFS4 CISD2 NGRN MRPS25 ERAL1 TWNK ATP5PD AFG3L2 RPIA PRDX5 PPOX HIGD1A TST NAXE ISCA1 NUCB2 MAVS GFM1 FDX1 PGS1 IVD MRPL16 SLC25A24 MRPL45 SARS2 DDAH1 GOLPH3 HADHB SLC25A5 BOLA1 COA7 TMEM11 MRPS22 PTCD2 COX7A2 TMEM70 NOA1 DHRS7B PYCR1 RCC1L TMEM14C OCIAD1 CMC4 HMGCL COXFA4 SLC25A19 DBT C15orf40 RPL34 NDUFA10 FASTKD2 MCU MRPL32 PHB1 ACSM3 UQCC2 ACSS3 SFXN1 PMPCB GRHPR NDUFS3 COX7C SFXN3 NADK2 NDUFAF8 MTERF4 CHCHD2 TACO1 GTPBP6 AKR7A2 COQ8A MPV17L2 ABCB10 CCDC127 CBR4 PACSIN2 ATPAF2 RSAD1 MRM2 PNPT1 GFM2 NDUFB4 PDHA1 TIMM10 ALDH3A2 MTIF3 GRSF1 ACOT7 HSPE1 LRPPRC GLUD1 MRPS21 HIGD2A ACAD11 BOLA3 OGDH SLC25A4 DAP3 LYPLA1 COX6B1 GPX1 MRPL14 MRM1 MTRF1 ECHS1 PDE12 CHPT1 TRUB2 PYURF SOD1 MRPL33 RMDN1 HINT1 MRPL48 TMEM177 GCAT MRPS33 CHCHD6 EARS2 DHCR24 KGD4 ATP5MJ ATP23 TIMM10B PI4KA TIMM44 MTG1 GSR NDUFA1 AK3 ATPAF1 IDH3G MTG2 MRPL10 MCAT TIMM17A MTFR1L MACROD1 MRPS2 ALDH7A1 PEX11B HINT2 MFN1 MRPL44 FIS1 MRPS31 IDI1 MMUT SLC25A22 RMND1 COA3 ABHD10 NDUFB10 ACOX1 TKT PARK7 DHRS4 NNT COA1 DHRS1 ACAD8 MTO1 SDHAF1 RHOT2 BCL2L13 IBA57 PHB2 MTHFD1L MPV17 VDAC1 GPT2 ACSL4 MRPS18B MRPL12 COASY HTATIP2 POLRMT MRPS14 DHODH GUK1 SLC30A9 OXLD1 MTPAP ALDH2 CCDC90B BNIP3L COX17 MRPL40 TIMM22 MTX1 DNLZ SCO2 NME6 NDUFB3 MRPL30 RPL35A TSFM MRPL58 NT5DC3 ATP5IF1 ALDH6A1 MTRFR TRMT10C THNSL1 RPS18 MCEE TOP3A IMMT ABCD3 IDH3B CISD1 NDUFA13 CCT7 MDH1 MMAB NME4 MCCC2 RPUSD4 HSD17B10 EMC2 MGST3 MGST1 FAHD2A TXN2 MTERF2 NT5DC2 SUOX FAHD1 AGK ALDH18A1 TIMM21 SFXN2 MRPS15 MRPS9 ACSL1 SCO1 COX7A2L FUNDC2 TIMM50 VDAC3 MRPL47 QRSL1 D2HGDH CYB5A GDAP1 NDUFA2 GSTK1 MSRB2 ACAT1 NDUFS1 MIEF1 NDUFA11 MRPS17 CYB5R3 ACOT13 SPR FAM162A COX11 SLC25A3 DLAT PDSS1 ACADSB KARS1 AK2 PARS2 PUS1 MTFP1 SUPV3L1 ISCA2 OBSCN ACSS1 ROMO1 MIPEP CMC2 OMA1 NDUFB1 ACADS ACAD9 RAB11FIP5 ISOC2 ACOT9 SLC25A11 NDUFAF6 TOMM7 COX20 RDH11 RPL10A NDUFB9 TFAM FXN AASS ACO2 GRPEL1 PARL MRPL42 MRPL4 NIPSNAP1 COQ8B CLPP TOMM20 MRPL34 MRPL43 DMAC2L MRM3 NME3 GLRX2 RCN2 TRIT1 DHTKD1 SDR39U1 YARS2 RPS14 PHYH MRPS6 SELENOO AKAP1 MICU1 METTL15 EXOG RPS15A TIMM13 THEM4 ABCB8 GCSH LIAS HCCS RARS2 ATP5F1C NDUFA8 PC ME2 HADH NDUFAF4 MFF TMEM205 ALAS1 PCCB FASN MTCH1 DLD MTFMT YME1L1 PNPLA8 TIMM17B UQCR10 PTCD3 PRORP ACSF2 MRPL27 WARS2 MRPL37 NDUFAF5 MTIF2 SLC25A13 GADD45GIP1 PREPL LACTB PCK2 MRPS12 MRPL53 GK HSPD1 MRS2 IDH3A NUBPL CRYZ MRPL54 BCAT2 COQ9 UQCRQ RDH14 PPA2 NFU1 ECI1 NUDT8 PET100 REXO2 CMC1 VARS2 ATP5MG ALDH9A1 TTC19 ALDH5A1 SERAC1 MTCH2 CHCHD10 NDUFS2
Column: mmc2.xlsx-Fig_S6-PUSL1_siRNA_mitoproteome-Gene_names_primary; mmc3.xlsx-Fig_S6-PUSL1_siRNA_proteome_Qua-Gene_names_primary

Paper: PMC6859486 (part 2 of 2)
